Paper: PMC12465486
Gene lists read by software from the paper's tables and supplementary files (Rummagene). Names were converted to human gene symbols, whatever the organism studied; row order is not kept.

Column: 13321_2025_1067_MOESM1_ESM.docx-0-Protein_name
Genes (17): CBFB DCUN1D1 DIABLO KEAP1 KPNB1 KRAS LDLR MCL1 MDM2 PCSK9 PPARG PSIP1 RUNX1 S100A10 SOS1 VHL WDR5
